Paper: PMC12172457
Gene lists read by software from the paper's tables and supplementary files (Rummagene). Names were converted to human gene symbols, whatever the organism studied; row order is not kept.

Column: jvi.00320-25-s0006.xlsx-IPEC-J2_PEDV_3rd_Z_Score-1-name
Genes (32): HDAC1, SPPL2C, GOT1L1, TMEM167A, NBAS, CLDN12, USE1, JAGN1, YIPF5, YKT6, ORAI1, CMTM5, COMMD1, RNF157, MON1B, FDFT1, IER3IP1, CYSTM1, LHFPL1, LAMA1, SLC5A1, TNFRSF11B, HEY1, SLC19A2, ACBD6, TMEM33, CD58, BNIP1, CDS2, RBSN, MAPRE2, PHYHD1

Column: jvi.00320-25-s0006.xlsx-IPEC-J2_PEDV_3rd_Z_Score-2-name
Genes (895): AGR2, MFN1, GKAP1, CLDN12, THOC3, ZMIZ1, NLRC5, BNIP1, CRTC2, HIKESHI, ETAA1, FGA, RAX, ABRAXAS2, VSIG10, ARG2, MAP3K12, HPRT1, MOB3C, FECH, EFNA5, SLC6A11, KCNMB1, TMEM121B, ZNF771, CBX6, ELMOD2, ZSCAN4, PPP4R1, SALL4, SIPA1L2, NUDT16, HVCN1, TMEM98, AKR1E2, KLHDC2, PGM5, ANKRD10, VILL, DDAH1, FIGN, P2RX4, FADS6, GNE, HACL2, AFAP1L2, ARL16, CCDC174, ZNF416, TNFAIP1, SLC38A11, FAM167B, WNT11, KISS1R, PYCR3, GRIN2A, FAM131B, SYT2, AIDA, LMAN1, DQX1, GIT1, MXD4, BCOR, CFAP144, LMLN, FKBP8, PCYT1A, AGFG2, ASIC3, TNRC18, POLR3A, MUC12, NCOA5, TK1, NECAP2, PHF20L1, CD58, VGLL1, LCN15, CARD14, RAB39B, DYSF, FLCN, IGHMBP2, TFDP1, SCNN1D, PIEZO1, TIMM8B, TTLL2, ARL13A, PXYLP1, CNDP1, RABL2B, TMX3, LMBR1, THAP2, PUM2, MAPRE2, DTX3, GCSAM, EEF2K, CHMP1A, NRGN, POLR1H, THNSL2, GLT1D1, PMP2, UBTD1, MICALL1, MC3R, TEP1, UBXN7, GATAD2A, ZCCHC14, RENBP, MAPK1IP1L, LHFPL1, ZNF782, DIPK1B, SYT4, SEMA6B, SNCA, TEAD4, USP31, FFAR2, PLTP, SYCP2, ACO1, ASCL5, DUXA, PRR36, F2R, ITGB1BP1, ANKRD34A, KPTN, CAMK1D, ADIPOQ, WWP2, HMGB4, NCF2, SLC1A7, LTBP3, TOR1AIP2, CAPNS2, SLC20A1, CSF1, ELAPOR1, RBBP9, GAK, IL3RA, SLC25A23, CAMKMT, SEPTIN7, MDC1, PLEKHM2, DNAH12, GABRA1, SLC25A26, LY6D, FOSL2, MPHOSPH9, RSPO1, TSPAN31, CHIC1, CHTF8, TCEAL9, KLC1, HEATR4, CCL17, HTRA3, GLS2, CAMKK2, GPBP1, ZNF667, DLL3, LTBP1, PLEKHA1, CLUL1, ZNF691, ASNSD1, MECR, ZDHHC18, PLOD1, NBAS, HDHD2, CRY2, CDH22, NPY1R, APOOL, NAALADL2, MX1, TBC1D13, GPR132, SAA4, DLAT, MYL1, SPRED1, ARHGAP32, RNF144B, CAT, MSH4, EEF2, KCNH2, TMEM220, EARS2, MOV10L1, IL10RA, CC2D2B, YTHDF3, EPHB6, SAYSD1, BMP2, GNAT2, GMEB2, SGO1, WDR3, SMYD5, FAM20C, CA10, CPB2, KCNIP1, SFPQ, TMPRSS7, TMEM41A, SPATA6L, S100A7, SLC36A2, NHP2, LCTL, LRRC8C, DNAJC5B, CCDC9, STX12, TMEM33, PMAIP1, MCC, TTC5, ESRRB, KNOP1, CTRB2, ARID3B, U2AF1L4, NLRP5, THNSL1, SLIRP, SHKBP1, KCNJ3, TWF2, DNAH10, MYOC, ZBTB32, CLCN7, ZBTB25, ARK2C, LMX1A, POU4F2, PCLO, UCHL5, DNAAF6, ROCK2, ABRACL, IKBKE, ZWINT, KCNJ16, CFAP44, AASS, ANKRA2, RYR2, ACAP3, PLGRKT, ARHGAP25, NKX1-2, DZANK1, MYH1, IFI30, NXPH2, TMEM119, ABHD10, CFD, TSC2, CIDEB, VGLL4, COX17, GPM6B, CDCP2, AS3MT, P2RY2, ZSWIM7, RELT, ZNF248, OOEP, NIPBL, HYCC2, TAAR1, ASAP1, ACSM5, RAI14, TECR, RNF181, DEDD2, SMPD2, ST3GAL2, FBLN2, ELOVL2, MOB1A, IRF8, PANX1, PGAM5, CD14, NT5C2, ATP5F1A, GTF2E2, HMBS, TMEM200A, FBXL20, TRPM6, MON1B, DNAJC12, MMP1, SRRD, TRMT13, GPATCH2, KCNN4, SCARB2, ENTPD6, FAM13A, TPCN2, NUGGC, RNF157, ADAM28, ATP11A, CEP97, WDCP, PODN, KCNMB2, TNP1, JADE2, IER3IP1, NAALADL1, KLC2, MED16, PTPRO, CLEC3B, PPCDC, SOX11, AGA, PLVAP, REM1, PIGO, PRR19, BPIFA3, DTNA, NEMF, TRAK1, NOP56, EYA3, LARS2, SUGP1, CCDC186, CATSPER1, INPP4A, ENPEP, NAGS, TNFAIP2, RNLS, TMC7, UBALD1, SLC25A4, TMEM167A, VMA21, IL12B, CAMSAP3, MS4A14, RTBDN, AARS1, HR, TIGAR, SLC1A1, SUCLG1, CMTM5, ARPC5, TRIM7, NOL9, MEIG1, CTNNA2, NDUFB11, CRYBA1, DRD3, ALKBH1, SSH2, ASAH2, ZBTB39, SLC25A15, H3-3A, BICD1, SLC30A1, SPPL2C, HOMER2, TOMM7, SMPD4, PSPN, H1-8, APCDD1, ATP5F1E, PAQR3, ECT2L, RARB, SLC6A3, STARD3, TFEC, CEP128, IFNA1, TMEM231, PCDH7, MSC, XPO5, CXCR3, RAB14, SRBD1, ENPP7, RUNX3, KIAA0319, HS6ST3, GALNT9, GAS2, TAGAP, FHIT, TNNT2, RAB4B, CYSTM1, ALDH6A1, ARNT2, ATP5PF, NRAP, UNK, TGDS, DOK7, MANBA, LRP1, CD36, IWS1, CIITA, ACADM, ARHGAP4, HM13, UBE2O, SLC25A45, PTPRN, MRPS21, FBXO22, GPR158, ZNF660, SLC30A3, IFIT3, OMP, FRMD4B, TCIRG1, FRAT1, GFM2, MFSD12, TARDBP, VENTX, CDC20B, VDR, ST8SIA1, CDR2, PDLIM3, ACKR2, MFGE8, ATP11C, MARS2, LAMC1, FBXO30, TMEM236, PIGP, EIF4E1B, HMOX1, NDST2, BLOC1S5, ARL15, MORF4L1, DEFB110, CLIC5, EGLN3, TAF1C, EDDM3B, TAF15, FDXACB1, FUCA1, SLC27A5, DAW1, CAMK4, HAS1, EPN3, TEX261, BLTP2, TRIM63, DCST2, TBPL1, ARL6IP5, WFIKKN2, DYNLT3, PLP1, TNFRSF4, ECHDC1, PRR35, TMEM97, TMPRSS15, MYOD1, ABHD1, FUT9, VEGFB, MAP3K15, RPS15A, WNT4, ESR1, PRKAR2A, COLGALT2, COL4A5, ORM1, ORMDL3, MARK2, GOLGA5, GUCY2F, AP3B2, HMGB2, TCAIM, TCF21, ZNF282, LEPROT, APBB2, TTYH2, CDR2L, RGS9, CD300LG, CIMAP1A, CASQ2, FAF2, UFSP1, CNIH3, CCDC88C, CBFB, ID2, USE1, PMEPA1, PLXDC2, KYAT1, SYNPO2L, STAM, CASKIN1, CCN2, SERPINB9, DUSP29, CHSY3, SLF1, KXD1, ZBTB7A, LOXL2, ZBED3, HSPG2, ZDHHC21, RBP3, METTL25B, IRX5, NDUFA7, PPP2R5D, LRRC3C, TAP2, RAMP3, COMMD1, CRB2, RAD54L, NCLN, ACVR1B, TSSK6, ATP13A4, YIPF5, ANAPC13, NELFB, CNTN2, PRM1, FTH1, KLHDC8A, SLC19A2, CDS2, ASGR2, CCDC61, ZNF648, NOL8, CRHR2, CD9, SERINC4, NAT14, INSC, DNAJC28, RNASE4, HBS1L, YPEL3, EXO1, INPP5B, RGS17, UMOD, FASTK, SNX4, ZNF341, INPPL1, MRM1, UBAP2L, FDFT1, NID2, TRPC5, KRT7, EMC8, ARHGEF9, CTR9, GOT1L1, RTL10, CD48, ZFX, SCN5A, COX7A2, JAGN1, FAM229B, EGR4, IL5RA, ANKS4B, CAD, PRRC1, MNMIP1, PHYHD1, SPNS2, APOC4, FZD10, GPR180, ASIC4, IL20RA, ATG9B, METTL25, LRBA, UBE2B, DCTPP1, BEND2, ZG16, PSMD10, POLM, MTNR1A, EPS15, HEY1, INSRR, MTPAP, NCKAP5L, CDK5R2, ORAI1, BRD8, HEXA, TAPT1, TMUB2, SLC25A53, PAAF1, LIPC, BRINP1, SPON1, ATP2B2, CELF2, AMT, MALL, GDF15, ZNF572, C1QTNF1, ELP1, KBTBD13, FREM2, DSCAM, ISL1, LRFN5, WDR17, ZNF395, CDKL5, ARHGAP36, KCNB1, DEFB134, ERRFI1, TARBP2, PLEKHB1, RNF19B, HSPBP1, HIVEP1, SORD, PARP3, CLN6, PLA2G7, SCRG1, MED12, BHLHA9, BMP8A, SLC25A5, PRPH, ZBTB16, AVEN, ANKFY1, HS3ST5, SLC35B1, ZCCHC4, ZNF277, ASXL3, ZNF24, MYOCD, DUSP14, SPRY1, COL22A1, SLC5A1, NOL6, ZFP36L1, CFAP69, ITPRID2, CENATAC, IL13, ZP4, MTERF2, SRFBP1, SPINK2, R3HDM4, TTC39C, ZFP64, NFASC, CREB5, SQLE, MRM2, UBQLN1, KARS1, CYP2E1, TGFBR3L, EXOSC9, SERPINA6, ACBD6, LCN9, NFKBIL1, MGAT3, DSCC1, MTCH1, CLDN19, KCTD8, ZNF510, HMGA2, RBMS1, GSX1, ITK, ATG12, NOX5, DUSP16, NOB1, PBK, HIF3A, STPG3, PHYHIP, SLCO3A1, TYRO3, AGPAT4, SERPINC1, MSTN, PLIN5, AP2A2, TNFRSF12A, ERMN, KCNA4, FAM193A, UBE2J1, CD82, CEBPB, KRT31, PPIL1, GUCY1A1, PAX7, NETO2, PLET1, TDRD9, POLR2C, PCBD1, PRTFDC1, MAGEB3, EDC3, NUP62, LBX2, DDX10, IQANK1, PPP4R3A, AKT3, MGARP, DMRTA1, TOB1, ESS2, KNL1, NDRG1, RAB8A, SNX7, SCRT2, BMP2K, FH, YKT6, TYR, DEGS1, TMEM186, CHST7, LAMTOR2, ANXA11, RBSN, AKAP10, FBXL4, FBXO2, TACSTD2, TSPAN12, CACNA1A, ANKS1A, CDIPT, ARL3, SLC28A1, ZFR, DNPH1, GABRG2, UBQLNL, ANKHD1, CUL1, ALOX12B, MRPL18, SYT7, TMEM115, PROSER2, TAFA3, STARD3NL, SIM1, PRPS1, TAF4B, TMEM158, TSPAN14, HEPH, USP18, PAX3, RPS6KB2, SSR2, RADIL, ATXN3, CEACAM1, DHTKD1, DENND5B, APLP1, NKD2, NTNG1, ACTR3B, DAND5, SMARCD3, HOXA6, RPRML, WTAP, TWF1, MDGA1, CISD2, RBM39, ERP29, SPSB1, TDRD5, ENTHD1, NRXN2, TSPAN15, AP3B1, GRIA3, CNRIP1, MON1A, DYRK2, TRAF3, PDGFC, DNAJC5G, LPAR2, TRIB1, ZDHHC23, CACNA1S, EXOC7, SLC23A1, CEP295, CHST12, TAF1A, NHLH1, UCHL3, SCNN1A, RAD54B, AP1M2, TGFBR1, ZDHHC12, OGDH, SCAF11, MAS1, WSCD1, CSAD, PIH1D2, ANTXRL

Column: jvi.00320-25-s0006.xlsx-IPEC-J2_PEDV_3rd_MAGeCK-1-Gene_Name
Genes (357): ZNF706, SPEN, OTUD6B, YAP1, TPD52L3, CCDC30, AMTN, CYSTM1, ADSS1, WDR54, DDX47, ACACA, SEMA5A, RABEP2, NR4A2, PIBF1, CRYAA, COMMD8, RAN, TREML2, NUP62, KDELR1, CENPQ, AGMO, SLC33A1, ENTPD3, NT5DC3, CLDN22, CRYBB3, RASGEF1C, SLC30A6, SUMO3, NFKBIL1, PAEP, PDAP1, SLCO1A2, RAPGEF5, AMMECR1, TRIM35, GH1, GCC1, CFAP92, SMUG1, ATF7, SLC25A36, XDH, PPP1R21, DNAJC28, SPIRE2, CCNE2, TMEM106B, MAPRE2, FAM151B, SSPN, EXOC6B, SMIM7, ZNF35, PINX1, CFAP91, MYT1L, GCLC, PPM1D, THADA, NOTCH4, SLC35B1, DYNC1H1, SPOCK1, ZMAT1, KCNG2, WNT3A, NBAS, RAB17, GADL1, AZIN1, PIF1, MT-ND4L, UTP20, CBX4, KIAA1671, PLAC9, P2RY10, KANK4, MYDGF, CEP350, GKAP1, CREG2, PSMB1, KIF21A, RPL27A, HTR2B, SGO1, CLNS1A, PELO, SULT1E1, ARL4A, NPTX2, IFNB1, TRIM66, AMELY, NR2C1, DGKB, CAPRIN2, HOXB6, CRISPLD1, MNS1, PRLR, OLAH, BCL7B, USP14, CDK5R2, VWC2L, CNGA1, POU2AF1, ITGB2, NBEAL1, PLCG1, CCAR1, SF3A2, MPDZ, UPF1, DNAJC13, CDC42, TMEM18, NOS2, PPT2, TMED6, IFT74, ST6GAL2, STPG1, JAGN1, SELENOS, MAL2, CD58, EPHA4, NTAQ1, SETDB2, CMTM3, PSMA6, HOXB2, SHANK3, RPL24, GZMK, RPS26, LDAF1, ZNF839, LSM6, GAS2L2, TRPS1, SEMA4F, IL2RG, CPXM1, CDS2, PDHX, RTKN2, CCL4, SNAPIN, PAXIP1, CRACDL, SEPTIN11, ANXA7, BMP7, JAML, ARRDC4, EPAS1, GPATCH11, OSTC, SPDL1, CLIC1, PARP14, HDAC1, TSR2, EEIG2, INHBA, ELFN2, PPIA, LRRC43, SAXO2, SPPL3, KLF4, SUMO4, REG4, F13A1, SLC5A1, CBLB, RWDD2B, RASSF7, CDIPT, RHPN1, TMEM167A, NRDC, EIF4A2, QPRT, KLHL33, JMJD8, CEP43, CD48, IQGAP1, BNIP1, PJVK, PAIP2, LAMTOR4, ETV5, OPRD1, SFI1, SPPL2C, MMP13, VIPR2, ITGA5, ITIH4, LCMT1, RSPO3, MT-ATP8, MRPL17, CNOT10, SHMT2, DRC2, OCLN, BST1, YIPF5, DKK2, WDR7, GREB1, PAOX, USP19, CNBD1, ONECUT1, PKP2, MPHOSPH6, GNPDA1, KRT10, PRRT2, KRT15, GUCA1A, LHFPL1, SCCPDH, ZMYM3, GPR108, KRT34, GALK2, ARL14, TIMD4, HNRNPF, DMD, PSMD13, DUSP18, MBTPS2, TMEM95, ESX1, POLR3G, NSUN3, ADRA2A, PHYH, RPL39, AKAP14, FBXL15, ST3GAL4, PON3, SLC67A1, NR1H2, CMTM5, CLINT1, LCN10, SLC25A19, RABGEF1, TMEM41B, COPG1, VPS28, HIF1AN, GPR151, PUDP, CCL24, ACOT12, ZNF212, OSBPL7, RNF141, CDKL5, GTPBP10, PCYT1B, IL1RAPL1, WDR37, PGM3, NME1, MED7, ZNF862, DEPDC4, NRCAM, TRIM69, PSMB10, TENM1, MLX, CBFA2T3, PRRG4, MIER3, CACNG5, KLKB1, TNRC6A, DNMT1, AP3M1, DMXL1, ASB12, PTK2, MFAP3, TTLL9, TMBIM6, TRAPPC4, CHMP2A, XKR8, NUCB2, NOP53, FLT4, EIF5B, NLE1, CEP83, DSC3, ELAVL3, NPM3, PHYHIPL, TRPM6, GAN, TBX10, TNFSF9, EXOC8, GLT6D1, REPS1, MRPL18, ERO1A, CRACR2B, TNFAIP3, SLC44A1, CCNY, GNG10, MATR3, DDX52, SELENOH, RELL2, ATP2A2, MTIF2, HADHA, THOC2, PSMB2, RNF157, HEBP1, LYRM7, ZNF407, GSTA1, GCNA, PUM3, NABP1, DYNLT3, DEFB112, SLC22A11, GNB1L, ZNF687, SOD1, ORC3, ATP2B3, LRRC24

Column: jvi.00320-25-s0006.xlsx-IPEC-J2_PEDV_3rd_MAGeCK-2-Gene_Name
Genes (360): MKRN2OS, HACD1, ZKSCAN2, CTDSPL2, KISS1R, WDR91, RTN4IP1, RGS9, CASQ2, NME8, IFT74, ERCC6L2, CD58, ITGB1BP1, GAK, SHISA3, HOXA6, ACKR1, ARCN1, CD9, BCAT2, NABP1, TM4SF1, CATSPER1, ZNF35, TATDN1, DDX59, ARL11, USP8, AGR2, ZNF2, NPTX2, KRT10, SYCP2, ACP5, RRP36, TMEM41A, TNPO2, DEFB110, HSP90AA1, PPM1D, CREG2, HMBS, C1QTNF8, RBM7, PDLIM3, SLC5A1, TMEM254, GMPPA, EXOSC9, S100A6, TOM1L1, ITK, MED12, PRIM1, DSC3, NEMF, AASDHPPT, CEP128, TRNT1, CEP43, PSMD10, ATG2A, SOX6, TMEM167A, LYN, TAS2R38, MX2, GABRR3, ERCC6L, GORASP2, POLR2K, GSTO1, TM4SF4, RTL10, SUV39H2, CNBD1, CHSY3, DDX10, USP31, SYNE2, PNKP, GPR108, RBM38, FAIM, PRPF38A, GABRG2, TFEC, TEK, CHCHD1, ATP5F1E, RNF180, ARIH1, MAP3K15, DNAAF11, CSTL1, KPNA5, CDC14A, FBXO22, POLR3B, TYK2, DGUOK, ATF5, ATP5IF1, GAPT, TRAPPC13, MCMDC2, NECAB3, DUSP16, SMPD2, GPBP1, ICOS, ZMYND11, CDK5R2, GEN1, E2F8, TLE6, GDA, RBM14, SUMO3, ESF1, DAW1, PTGR1, CD2AP, SRSF7, AURKA, RSPH9, DNAAF6, ING2, BBS4, CAPN6, CCNI2, EME2, ACOD1, YIPF5, CIDEB, HAO2, CCDC62, ZBTB11, SEM1, CMTM5, RPL27A, FAM171A2, DYNLT3, IPO11, LRFN5, LYPLA1, RGN, CHGB, MRPL18, PSMB2, GTF2E2, CDIPT, RNF141, MGAT4C, ENO2, SCAI, PRTFDC1, ADGRF4, PSME3, ACOT12, JAGN1, RBBP9, FAF2, NUDT11, SCNN1D, KNL1, LRP1, CDKL3, NDUFA7, CNP, KIF11, PTCH2, TMOD3, CLMN, CTNNA3, DLAT, STAM, ASPRV1, ZNF395, ASIC5, DOK7, SRPX2, SAFB2, RPS15A, DMRTA1, DNAJC28, PGAP6, ZNF839, PEMT, TRPM6, CEP83, HADHA, ACADM, MYLK3, EIF4E1B, SAR1B, DDX27, FCGR3A, XBP1, RNF11, EPS8L2, MLLT11, CENPL, NLRP5, DIXDC1, SEC61G, POLR3H, TARBP2, RNFT1, IMP3, CSN1S1, TLR3, FABP3, INPP5B, HDAC9, ZNF510, GSTA1, CCL17, SPINT4, PON2, CCDC174, SLC66A1, ANKRD23, WNT11, TMEM154, C2CD4B, LRRC20, NTNG1, SPPL2C, CDC73, RAP1GDS1, ELAVL3, SKAP1, CAMK4, WWTR1, GOLGA5, MYOC, BCL2L14, SLC26A8, CCL28, TTC5, ATP8B4, TOR3A, CAD, SLC23A1, SYF2, RTL3, LAMTOR4, CSRP2, DYNC1H1, GLT6D1, PRELID2, GNG10, B4GALNT2, ASXL3, ARL6IP5, USP32, LCN9, KRT4, CDC23, FBXO5, UBALD1, CACNA1F, KIAA1217, SYT14, TMPRSS15, ATXN1, PLK1, HACL2, MON1B, CCNB3, CELF1, TNFAIP6, MAPRE2, RTBDN, LMO2, PLEKHA1, LCTL, NUP62, PBK, KIF19, SGO1, DENND2B, MADD, CC2D2B, CDC40, POLR3F, RAB14, HELQ, GNPDA1, RAB1A, AP3B1, GLT1D1, THAP4, CDS2, UNC5C, RHOT2, HOXB6, KDM4C, MTCH1, UBE2B, GNAT3, GPR155, INPP5K, PPP1R13B, FTH1, RPL3, C5AR2, SLC35B1, KLF3, MAN2C1, FCER1A, TMEM41B, FLRT3, UNC79, YPEL3, GPR33, TM6SF1, RABGEF1, SBF2, NRN1, EIF2B2, PHLDB1, RPL27, YJU2B, DTWD1, YAP1, ATP11B, SYNPO2L, VRK1, LRRC4, CYLD, MMP24, ZFAND4, CABS1, PCYT1B, RAN, ARHGAP31, CYSTM1, RGS17, PRKRIP1, NR1D2, GPR160, WWP2, POU3F4, INPPL1, SCEL, MRAP, KASH5, CHAF1A, LST1, CLPX, MAP4K5, MBNL3, CLPTM1, BEND2, DERL2, ZCCHC13, ZFYVE27

Column: jvi.00320-25-s0006.xlsx-IPEC-J2_PEDV_3rd_MAGeCK-3-Gene_Name
Genes (317): CHGB, PANK2, CEP350, CLPB, GPATCH11, HELQ, ZNF827, GDF5, SNAP25, MAP2, NR2F1, SPC24, PDAP1, TMT1A, RGS17, VTCN1, MAP3K2, PARP1, NDST2, PHB2, CCNB3, PTPRB, NFU1, CD82, S100G, ATP5MC3, LAMB4, PDPK1, TEX48, SPINT4, DKK2, ZNF704, HOMER1, GPSM3, PSMF1, NPTN, THUMPD3, SAMTOR, ARHGAP30, DDX6, ITGB8, HEPN1, ATF1, GSTA1, PLK1, PLEKHG1, ALG1, TCF21, ADAMTSL5, ZNF407, EDC4, COL12A1, ARL14, ARL4A, IRF7, TCP11L2, KANK4, ACKR1, NLGN1, TMEM106B, REEP3, GPR33, SPMIP10, NRG3, LYN, CCL11, SLC5A1, CCND2, PCYT1B, NCAPH, CRYGS, WDR31, FCGR3A, PRKRIP1, WDR64, AP1B1, TUT7, KCNMA1, CMTM5, LRRC46, SUMO4, NRDC, PSMB1, AP3M1, STX7, TNFAIP6, ICOS, SELENOW, QRSL1, USE1, SLC75A1, MAFF, TRMT5, GOT1L1, SMN1, GREM1, BMAL2, CDK5R2, MAP3K19, ZBED4, SFT2D1, TMEM45B, TRAF7, SGSM1, DNAJB7, LPGAT1, GTF2E2, SPC25, MED12, LRRC8D, CD2AP, NUAK2, GPX6, ATXN2L, MRPS5, GNPDA1, SLC16A9, TMEM198, RNF157, DNMT3A, RTKN2, SOD1, FRMD7, SF3B6, ORAI1, WDR46, MRPL10, MYO3B, AURKA, MCMDC2, NEK1, ATG5, SPPL2C, TCF24, CDC45, CAMK4, PSD, DDX59, HADHA, ANXA2, APOBR, BHLHE40, EPS8L2, CD58, ADAM9, HEMGN, CCAR1, EIF4A2, RNF6, SNX21, ANKRD23, ATP6V1A, OTOP3, TNF, SF3A2, MDM4, CHD1, EMC3, BACH2, COL5A2, PPIL2, HNRNPLL, NMS, MON1B, KRT15, COL11A1, CENPQ, IL17RA, AVIL, ARHGAP18, CD248, DMTF1, CTSZ, PSMG3, OXR1, CCNE2, ACER1, PRR16, LYZL4, CDK1, GTF3C1, ZBTB1, ATP6V0C, RABGEF1, CAAP1, TCF7L2, KEL, POLR2G, KIAA0040, ART4, SNAPC1, ST8SIA4, ETF1, ZNF25, SPIB, NOS2, MT-ATP8, GSTO1, LCN9, YIPF5, ACOT9, RAB17, ASB4, EIF1B, EPN3, GALR1, DYNC2LI1, PET100, CTPS2, TMEM68, TIMM9, RPS10, NEDD8, AGGF1, CLASP1, M1AP, PSMA3, ADNP2, CENPC, TOM1L1, TCEAL2, RNASEH2A, DCT, DNMT1, EVL, RAMP3, AZIN1, CNOT10, OTUD6B, CCDC177, UBAP1, LPAR1, ATP5ME, ADGRF4, ENO1, ASPA, CYSTM1, TTC21A, MARK3, SPSB4, DCLRE1B, DHX15, ZNF831, ATOSB, TARS1, TRPM6, PDE6B, EFNA4, WSCD1, BCS1L, NARS2, CMC1, GNG10, TMEM167A, SLITRK2, ANO1, CERS2, TSLIG3A, NOC4L, GRSF1, CELSR2, NAMPT, PLEKHA8, ABCC8, B4GALNT3, AP4S1, CLDN16, PYGO1, STPG1, ADRB1, ZFPM1, RPAP3, ZNF428, POLR3B, PLOD2, CD40, PRPF3, RAB3C, NOC3L, PPIL3, FAM124B, LAMTOR4, HOXC5, PINLYP, SLC35B1, PFKM, NEBL, SLC35F6, CATSPER1, UBA7, SLC12A1, TRAF6, TRIM37, MARCHF10, PFDN5, CDK5, AP3B1, SLC25A33, ARFGAP2, NMD3, NRCAM, SETDB2, FMO5, BGN, SAMD13, RBSN, SNAPIN, LHFPL1, MAPRE2, JAGN1, EIF2B5, PLA2G2D, SEC61G, TRIP4, GPR108, ELAVL3, PPP1R11

Column: jvi.00320-25-s0007.xlsb-IPI-2I_PEDV_MOI0_3_MAGeCK-3-N
Genes (327): MED30, ACTB, TUBB, GPR55, SLC25A51, MISP3, KLHL8, ZEB1, AGO1, MIS18BP1, CSTL1, BMP4, OAZ2, NMI, PFDN5, SATB1, CCDC8, EFCAB12, SELENOS, SLC38A6, RGS20, ALOX5, CHMP2A, LRRC19, ZNF862, NOS3, NDUFA9, VPS13A, CDH2, PIGN, MEX3C, SPRED3, RBM42, SOWAHD, NDUFS7, MYO5B, PSMG4, PTPRCAP, MOGAT2, MKS1, SIX5, CAPN14, MS4A2, RASGRP4, NCALD, TMED3, STAB2, ARMC1, AARSD1, SP5, NTRK2, XKR8, SLITRK2, CENPQ, ZMYND11, ZNF23, IGF2BP3, SLC17A5, ATF7IP2, EIF1AX, SLC35D1, PAXIP1, RWDD2A, ARFGEF2, FKBP7, RCE1, CTNNAL1, FCMR, TBR1, OCLN, ERG, RBM6, FOXD1, EFHC1, RPL18A, STK26, AMN1, CLCN3, ASB4, CPSF7, YIPF5, BNIP1, LHFPL6, INAFM2, TMEM167A, SEMA4G, PEA15, SEC22C, FRK, CTSB, ZFAT, RRAS2, NAT8, KIF2A, IER3IP1, HPS3, GMFB, BRCC3, PELI3, KPNA7, FAM133B, RPN2, EIF1, MYPOP, LAT2, ZBTB45, USE1, ZNF329, CIPC, COQ6, SORBS2, PEX10, REXO4, MICALL2, MTERF1, SORL1, MANBAL, DNAH14, CUTC, FBXO2, GMPPA, PSMB3, CDC23, NCR3, SLC17A8, CENPE, IRF7, FZD6, SEC31A, CASP1, FAM111A, DNAAF11, PSMF1, GSS, CCL22, PGPEP1L, PDGFRB, CACNG2, SMC6, GTF3C1, TRABD2A, TXLNG, CNOT10, ERGIC3, PCNX3, GFRA3, COL11A1, ACVR1C, ERH, ICMT, FAM50A, GBF1, ATG13, G6PC2, ADIPOQ, MIS18A, IQGAP1, ANKRD40, LSM11, TMEM106B, ABCE1, CD1E, GOT1L1, IAPP, SLC44A3, APLP2, HJV, CFAP221, PARP3, GHSR, ARHGAP39, TTLL5, DPPA4, ZNF618, TMEM25, FGF5, GPSM2, PLEK, LIG1, GCM2, ARL6, CERS3, TRIM11, GUCY1B1, TMEM230, CENPC, TJP2, CLUL1, SUCO, CNTN3, PRPF4, ZFAND6, PPP1R3B, CEP85, GASK1B, MYOT, SVBP, SNRPD2, UBXN2A, SLC23A2, OTUD1, CHCHD2, TRMT5, SIRT6, SLC4A9, VIPAS39, ACTL8, PIEZO1, CYLC1, GBX2, S100A6, TUSC2, OPLAH, RPS26, RGS1, RETN, VSIR, PRSS22, GIN1, UBE2Q1, HSPA8, THOC2, ENDOU, FSD1L, TXNL4A, ACAP3, SEMA4B, SNRPD3, GPA33, ZNF527, RNF180, UBE2G2, ACER2, BBS10, RBM4B, XCL1, SEMA3E, IGFBP4, QPCTL, STAMBP, FHIP1A, ERI1, PLN, ADAMTS2, NCAPH, SRPK2, RAB7A, CDS2, AKAP9, DNAI3, AASDH, NUDT21, STEAP1, STK11, SKOR2, LCMT2, STUM, HTR1E, AKAP14, CYSTM1, SLX4IP, MTERF4, NSMCE1, CASKIN1, STKLD1, BCHE, CMTR1, RAB10, UBA6, PHLDA1, HECW1, EHHADH, LGR5, SNIP1, CNN3, ENY2, ZDHHC6, KIF3A, NECTIN2, TDRD3, CCT8, USP8, LAMB4, U2SURP, POLR3H, ANO8, EPS15L1, SPMIP10, DNAJC8, FAM227B, GJA8, SH2D6, BCCIP, KLF2, SQSTM1, KLHL27, MMP7, CYP7A1, DEFB112, PMM2, LYRM7, SINHCAF, NUP62CL, KCNQ5, ZNF33B, P2RY1, GPM6A, BTBD9, AKAP13, PAIP2, ABCA6, DCP1A, RXFP1, TUBGCP4, ZNF48, PRKRA, MUC21, ECHDC3, ACTBL2, MS4A15, PRAM1, MYLK, PIK3R4, GPRC5C, CHRND, NUP85, NRG3

Column: jvi.00320-25-s0007.xlsb-IPI-2I_PEDV_MOI3_MAGeCK-1-N
Genes (345): LSM2, CDCA2, AMIGO2, CDC45, GDF10, TAF13, NAT8, HSF1, SCEL, WDR43, IL2, LPCAT3, CALU, NXNL2, INTS6, MLLT11, CIMAP3, ALKBH6, RAB9B, GADD45A, NCAPH, RBX1, ABCG2, SLC37A4, ZGRF1, ZNF395, AGL, ERMN, CHMP2A, SP140, OARD1, CDH1, MATCAP2, GUSB, CCL26, PAIP2, TAF12, AK8, ASB4, FEM1C, CNOT10, MTMR3, MYC, HES7, RIOK2, ECHDC3, SNRNP70, OPLAH, CCNL1, CCDC50, SCNM1, MYO7A, CHAC2, SLC25A51, MIER2, KCNK15, INTS12, SRCIN1, RNF138, STING1, GLCCI1, WASHC5, SERPINB13, UBE2N, AREG, CMTM5, PLA2G4A, GNPDA1, PPP1R11, PUM3, SERPINC1, RNF157, POP5, PSMA2, UBA6, CSRNP1, GALK2, LYPLA1, NWD1, LBR, STKLD1, THTPA, DECR1, LMNTD2, CCNH, UBE2B, KIAA1217, ALDH3A1, FOXA3, EBI3, ZCCHC13, NSUN7, SPRED3, TCEANC, FAM107A, SLX4IP, ZDHHC5, EZR, LYSMD2, EFHD1, PRPF8, EI24, ULK3, LCLAT1, RSL1D1, FGL1, SUZ12, PSMA5, USP36, NEDD8, XPR1, TUBGCP4, CD48, SUMO4, GPHA2, XKRX, NAMPT, TAPT1, TMEM128, RPL23A, ESR2, YJU2, DSG4, ROBO4, CHEK1, VPS13C, ATP6V1B2, SDCBP, TONSL, USP1, MISP3, IQCN, LIMD2, TST, DHX57, UPB1, USP53, VTA1, LDB1, POLR1A, EFCAB14, UXT, CRACD, MLYCD, CENPK, USP18, RAB5A, STXBP5, HPS3, PLAU, ZNF423, RPL21, ANKRD7, TOM1L1, HTR2C, RRH, ADAM22, SLC25A4, GPC5, RHPN2, NDUFA9, RBAK, GPR183, REM2, CDK12, GPA33, UFSP2, TMEM243, MT-ATP8, CUL4B, ELFN2, NPLOC4, RWDD2A, MRPL17, RDH5, EIF4A2, ANAPC5, ELMOD1, PHB2, EYS, IQGAP1, MED11, VWC2L, ZBED4, SLC25A48, GINM1, LAMB4, SFXN4, CTR9, SEC22C, PON3, PCF11, ENTHD1, SNX6, CLCN3, RPL15, INHA, CFAP263, DNAAF11, PRR5, ZDHHC17, SLBP, ARIH1, NT5DC1, ACOT13, NDUFB1, RPS24, TRIM29, MDN1, EEF1B2, PGAP6, FGFR2, GYPC, RAB3IL1, PDE1A, CDCA3, CBR4, SH3RF2, POLR2I, POLR3H, HSPD1, PMM1, CHMP4B, LCMT1, FLRT2, SLC35F5, SPIN3, CDK5R2, ART3, MIS18BP1, TRAPPC1, SACK1A, MPC2, HPS1, SDHAF2, GTF3C4, MT-ND4L, NOLC1, LRRC14, TRPV1, GPANK1, TMEM39A, RGS20, KITLG, SANBR, TTC9C, PARP8, PSME2, C6, CENPE, PCNX1, IVNS1ABP, GSX2, SGK1, GPR150, THBS1, GUCY1B1, CATSPER1, GPATCH11, RAD21L1, STUM, PCDH9, ZFC3H1, RPL10, TGFB2, GJA10, ATRIP, TTC38, BBS4, RPL24, HOXA6, FAM133B, MCM6, ANKRD27, FARSA, SPATA17, ERP27, MED4, MMP25, RPS26, METTL15, TSPAN10, MED7, CLIC2, EIF3A, LUZP1, TBXT, TKTL1, MRAP, ZFR, ZNF367, FBXL18, RNF20, TXNRD1, C5AR2, MELK, SEC23A, DEFB124, KEL, SCML4, MYOT, KIF19, ARIH2, PEX14, SETX, TRIT1, TMEM169, SOCS2, SPECC1L, CARD11, NUF2, GALNT7, TLCD4, EIF2S1, MTX2, DENND6A, GNG11, BCL2A1, CCNY, NOXO1, BAG6, LRRC8D, LNPEP, GALNT10, ZKSCAN1, PTP4A2, USP34, GFPT2, CACNG6, FRMD7, ESS2, SNRPF, SH3GLB1, FOXD1, PJVK, SLC49A3, MCL1, POLR3G, GEMIN6, EEF1G, GPSM2, ELP4, NUP98, OTUD6B, ACADSB

Column: jvi.00320-25-s0007.xlsb-IPI-2I_PEDV_MOI3_MAGeCK-3-N
Genes (345): CENPT, L1TD1, BTG1, LRRC19, ZFAT, OST4, HADHB, ADAMTS9, LYSMD2, SAMSN1, PLEKHS1, SAMD12, FUS, CDS1, A2ML1, HP1BP3, GPR55, LUZP4, RBM26, HMG20A, DHODH, RIC8A, THAP6, CENPQ, HSPA4, FAM163B, TMPRSS15, RRM2B, PTPRN2, SUGT1, KCNK1, VPS13D, ELAVL3, CDC23, NCR2, CLDN14, PSMB3, CLNS1A, TXNL4A, GRTP1, TASOR2, METTL26, WNT9A, RCE1, CFAP92, BBS4, PLOD2, DYNC2LI1, PPP4R2, GSPT1, NUDCD2, LRRC57, PCF11, CCNB3, HPS3, CD44, IRAK4, BUB3, B3GALT1, AP3M1, CNOT10, RPP38, SH3BP5L, TMEM128, MPP4, NLRC3, ARHGEF40, CDC42EP5, PLD2, IL2, NRCAM, ADORA3, DSG2, SMAD3, TAAR2, GTF2F1, TNFAIP6, DYNLT2B, SKA3, CBLB, CD244, TONSL, BTBD3, SPAG5, RELN, AVPR1A, EYS, RDH12, SEMA6A, LAMB4, TMEM54, SARS2, RPL37A, ZBTB1, CEACAM1, CHEK1, HAUS3, STPG1, PHACTR4, ATP6V0D1, TPRG1L, SAMD14, ZNF789, TAFA4, RNF157, KIAA1210, RUFY4, PLEKHA4, MYBBP1A, CHAC2, LDHC, TTF2, RPS26, GPRC6A, ABHD6, DEPDC5, TMEM40, TAMM41, CCDC148, SPOUT1, CD48, PCDH10, CD63, RAX2, ZNF397, TBC1D22B, PTEN, DCHS2, RPL11, POLR2F, TRIM56, LRRTM4, CPA1, ST3GAL4, GSTO1, NAP1L5, ZSCAN16, NUTF2, LEMD2, MAP2, MRPL17, KDM5B, SGF29, VGLL3, ELP5, ACAP3, UBA3, SLC37A2, ICE2, IPO7, ASCL2, RPL21, NOP53, FBXL6, MDM2, EPS8L3, VPS33A, RNF148, OPLAH, UBE2G2, PEX10, TBC1D20, SPIB, RELL2, PIP4P1, UGP2, DOLK, SLC25A12, HSPE1, ZDHHC5, USP1, ABHD3, DNAAF6, GOLIM4, ITIH4, AKAP9, NPLOC4, LMNA, IFI35, CDK12, ARMC9, WASHC4, PSMG4, ATAD1, HEATR3, SPEN, CYLC1, MED4, LBR, RCBTB1, BCL2L1, GPA33, PAIP2, EIF4A2, KBTBD3, MED7, NPM3, TSR2, MATR3, FARSB, PSME4, KIDINS220, REPS1, CEBPZ, SNRNP48, FCRL5, GTF2A1L, EDEM1, PRKRIP1, FBXO43, HDGFL1, TMEM230, CYP7A1, NVL, NEDD1, GNPNAT1, SOCS2, ELOC, RFX4, OASL, POLR3H, LARP1, RPS6KA5, MNMIP1, SMU1, CRNKL1, COL5A3, ELAVL4, MTERF1, XRCC4, CCBE1, SLC5A4, FAM53A, TSTD1, GPR135, SRPRA, UBE2D3, CDON, SCN1B, PIGF, BRPF3, GNPDA1, PPP3CC, CATSPERD, GLRX5, TIPE3, CHAF1B, BTG4, RABEP2, LRIF1, DDX59, ADAMTS17, ANKRD1, DNAH7, ITGA2, G6PC3, NOAZFP, UBE2N, CENPL, TEX30, UFC1, EPHX2, TUBB, PSMA4, CLCN3, KLF4, YIPF5, MYO18B, MCM9, ARMC1, MYO3B, TMEM106B, CCNY, WDR37, RIOK2, CDCA2, HECW2, FERD3L, ATG5, MIS18A, RAD54L2, RALBP1, RNF20, S100A14, GTF2B, IPO11, GET3, TMEM167A, ACER2, INCENP, CHMP4C, TM2D3, IL15RA, PGAP6, SRSF6, SLC45A2, LACC1, GPATCH11, CCDC136, CATSPER1, CABS1, ADM5, ECHDC3, SELL, CFAP45, PGLS, BEND2, NKX2-6, SPA17, SNRPG, FGL1, COPS2, DTWD1, PCNX3, TMED3, TINF2, SPCS3, SPDL1, CLIP1, TTLL9, TMEM235, LDB3, NAA38, TGFB3, MYC, MYBPC3, CLDN8, RBMX, TEX35, ADGRL2, NCAPH, FAM107A, SF3B6, AP4M1, HESX1, PSMD14, CCL20, DCTN6, HTR1D, KCNJ1, PIGC, SLC2A2, MOSPD1, ARL3, FHAD1
